Paper: PMC9314464
Gene lists read by software from the paper's tables and supplementary files (Rummagene). Names were converted to human gene symbols, whatever the organism studied; row order is not kept.

Column: HEP-76-1090-s016.xls-Upstream_regulators-2000-2020_QIAGEN_All_rights_reserved
Caption: TGF‐β1 being identified as the top predicted upstream regulator (p value = 2.89E‐37) (Table **S6**)  Table S6  Click here for additional data file
Genes (942): ABCB4 ABCG5 ABL1 ABL2 ABLIM1 ABLIM2 ABLIM3 ABRA ACKR3 ACO1 ACSL4 ACSL5 ACTA2 ACTB ACTC1 ACTG1 ACVR1 ADAM10 ADAM12 ADAM15 ADAM17 ADAMTS5 ADCY5 ADCYAP1 ADD2 ADM2 ADORA2A ADRA1A ADRA1B ADRA1D ADRB1 ADTRP AEBP1 AFM AGER AGT AGTR1 AGXT AHI1 AHR AIF1 AIP AKT1 AKT2 ALB ALDH1A2 ALK ALKBH5 ALOX12 ALOX15 ALOX5 ALYREF AMBP AMD1 AMPH ANGPT1 ANGPT2 ANGPTL2 ANTXR2 APBB1 APOC1 APOE APP AQP1 AR ARAP1 ARHGAP31 ARHGDIG ARHGEF12 ARID5B ARNT ARNT2 ARSB ASCL1 ATF2 ATF4 ATN1 ATXN3 ATXN7 AURKA AXIN1 AXIN2 AZIN1 B4GALNT1 BARX2 BAZ1A BCL2 BDNF BGN BIRC5 BMAL2 BMI1 BMP1 BMP2 BMP4 BMP6 BMP7 BMPER BMX BRD2 BRD4 BTBD7 C3 C3AR1 C5AR1 C9 CACYBP CALCA CALR CAPNS1 CASP1 CASR CAT CAV1 CAV2 CBL CCKBR CCN1 CCN2 CCN5 CCND1 CCR1 CCR2 CD36 CD38 CD44 CDC73 CDH1 CDH2 CDK2AP1 CDK4 CDK5R1 CDK9 CDKN1A CDKN2A CDKN3 CDON CDX2 CEBPA CEBPB CFB CGA CHGA CHI3L1 CHMP3 CHMP6 CHUK CIP2A CLDN1 CLDN7 CLOCK CMA1 CNR1 COL18A1 COL1A1 COL2A1 COL4A3 COL9A1 COLGALT1 COLQ COX4I1 CPXM1 CR1L CREB1 CREB3L1 CREBBP CREM CSF1 CST5 CTBP2 CTCF CTDNEP1 CTF1 CTNNB1 CTNND1 CTSG CTTN CUX1 CX3CL1 CX3CR1 CXCL12 CXCR4 CXXC5 CYB5R4 CYP1A1 CYP2J2 DAB2 DAG1 DCN DDIT3 DDR1 DDR2 DDX1 DDX20 DDX43 DDX5 DEF6 DEGS1 DGCR8 DICER1 DIO3 DIRAS3 DKK1 DLL4 DMD DMP1 DNAJA4 DNAJB6 DNM2 DNMT1 DNMT3A DNMT3B DNMT3L DPP4 DRP2 DSG2 DSP DSPP DUSP1 DYSF E2F3 EBF1 EDN1 EDN3 EDNRA EED EFEMP2 EFNB1 EGF EGFR EGR1 EGR2 EGR3 EIF2B5 EIF3E EIF4E2 EIF4G2 ELANE ELN ELP1 ENG ENTPD5 EOMES EPAS1 EPB42 EPHA2 EPHB4 ERBB2 ERBB3 ERBB4 ERG ERN1 ESR1 ESR2 ETF1 ETS1 ETV2 ETV4 ETV5 EZH2 EZR F2 F2R F3 FABP1 FADD FAM3B FANCC FAS FASN FBLIM1 FBLN2 FBN1 FCHSD2 FDFT1 FEV FGF1 FGF19 FGF2 FGF3 FGF4 FGF8 FGFR1 FGFR2 FGFR3 FGFR4 FHIT FHL2 FKRP FLI1 FMOD FMR1 FN1 FNDC5 FOLR1 FOS FOSL1 FOXA1 FOXA2 FOXC2 FOXF1 FOXF2 FOXM1 FOXO3 FOXO4 FOXP1 FOXQ1 FRAT1 FRAT2 FRS2 FSHB FUT8 FZD8 GABPB1 GAK GALNT6 GATA1 GATA2 GATA4 GATA6 GDF2 GDF9 GDNF GFI1B GFUS GHR GJA3 GLI1 GLIPR2 GLIS2 GLS GMNN GNA12 GNA13 GNA15 GNRH1 GPC2 GPI GREB1 GREM1 GRP GSKIP H1-2 H2AX HAND2 HBEGF HDAC1 HDAC2 HDAC3 HDAC4 HDAC5 HDAC6 HES1 HEXIM1 HEY1 HEY2 HGF HHEX HIF1A HMGA1 HMOX1 HNF1B HNF4A HNRNPA2B1 HNRNPAB HNRNPR HOXA10 HOXA11 HOXA5 HOXA7 HOXA9 HOXB5 HOXB8 HOXC6 HOXC8 HOXD10 HOXD3 HRAS HRG HSF1 HSP90AA1 HTATIP2 HTRA1 HTT IBSP ICMT ID1 ID2 ID4 IDH1 IDH2 IFNB1 IFNG IGF1 IGF1R IGF2 IGF2BP1 IGF2R IGFBP1 IGFBP2 IGFBP3 IGFBP4 IKBKB IKBKG IKZF1 IL10RA IL11 IL11RA IL13 IL1A IL1B IL32 IL33 IL4 IL5 IL6 IL6R INHA INHBA INHBB INSR IPMK IQGAP2 IRAK3 IRS1 ITGA1 ITGA11 ITGA2 ITGA4 ITGA5 ITGA6 ITGA9 ITGAV ITGB1 ITGB3 ITGB5 ITGB6 ITIH5 JAG1 JAK2 JUN JUNB KAT5 KCTD11 KDM1A KDM3A KDM4B KDR KL KLF11 KLF15 KLF2 KLF4 KLF6 KNG1 KRAS KRT18 KSR1 L1CAM LAMA2 LAMC1 LAMC2 LASP1 LASP1NB LDB1 LDLR LEP LEPR LGALS1 LGALS3 LIF LILRB1 LIMS1 LIMS2 LIN28A LIN7C LIPE LLGL2 LMNA LMNB1 LMO2 LOX LOXL1 LOXL2 LPAR1 LPXN LRP1 LRP6 LRPAP1 LRRC32 LRRFIP2 LTBP4 LYL1 MAP2K1 MAP2K3 MAP3K21 MAP3K3 MAPK1 MAPK14 MAPK7 MAPT MAZ MBD3 MCAM MDK MDM4 MECOM MECP2 MED13 MED28 MED4 MEF2A MEF2C MEF2D MEIS1 MEN1 MEOX2 MEX3A MGAT5 MIA MIF MKNK1 MKX MLX MMP12 MMP14 MMP9 MRAS MRPS18B MRTFA MRTFB MST1R MSTN MSX2 MTA1 MTDH MTG1 MTPN MUC1 MUC4 MYB MYC MYCN MYL11 MYOC MYOCD MYOD1 MZF1 NAA10 NAGLU NAMPT NAP1L2 NCAM1 NDRG1 NEFM NEUROD1 NEUROG1 NEUROG3 NFATC1 NFATC3 NFATC4 NFE2L2 NFIA NFKB1 NFKBIA NFYB NGF NID1 NKX2-1 NKX2-3 NKX2-5 NKX3-1 NME1 NMNAT1 NOS3 NOSTRIN NOTCH1 NOTCH2 NOTCH3 NOTCH4 NPR1 NR3C1 NR3C2 NR4A1 NR4A2 NR4A3 NR6A1 NRAS NREP NRG1 NRXN1 NSUN6 NT5E NTF3 NTF4 NTN4 NXF3 OCLN OGA OGT OPRM1 OSM PACS1 PACSIN2 PAK1 PAK2 PARK7 PARPBP PAX2 PAX3 PAX5 PAX7 PBX1 PBX2 PCDH11Y PCGF2 PDCD10 PDGFB PDGFC PDGFRA PDGFRB PDLIM2 PDX1 PECAM1 PELP1 PGK1 PGR PHB1 PHB2 PHF2 PHF21A PHF5A PIK3R1 PINK1 PITX2 PKD1 PKN1 PKNOX1 PKP2 PLA2G5 PLAU PLAUR PLCD4 PLG PLK1 PLOD1 PMP22 POLR2A POSTN POU4F2 POU5F1 PPARD PPARG PPARGC1A PPIF PPM1A PPP1R13L PPP2R5A PPP3CA PPP3R1 PRDM8 PRKAA1 PRKAA2 PRKAG3 PRKCA PRKCE PRKG1 PRKN PRL PRNP PROC PROKR1 PSEN1 PSEN2 PSMA2 PSMB11 PSMC4 PSMD6 PTAFR PTCH1 PTEN PTGS2 PTH PTH1R PTK2 PTP4A1 PTPN3 PTPN9 PTPRG PURB QKI RAB9A RAF1 RALA RALBP1 RAMP3 RARB RARG RASSF1 RASSF8 RB1 RBM39 RBP7 RBPJ RCE1 RCOR1 RDH10 RELA RET RETNLB RFX1 RFX2 RFX5 RGS2 RGS20 RHO RHOA RHOJ RILP RLN2 RND3 RNF20 ROCK1 ROR1 ROR2 RPS4Y1 RRM1 RTN4 RUNX1 RUNX1T1 RUNX2 RUNX3 RUVBL1 RXFP1 RXFP2 RXRA RXRB S100A14 S100A4 S100A8 S100A9 S1PR3 SAT1 SATB2 SAV1 SBDS SCAI SCGB1A1 SCGB3A2 SCUBE3 SCX SDC2 SDCBP SEMA7A SENP2 SERPINE1 SERPINF1 SERPINH1 SETD2 SF1 SFRP1 SFRP4 SFTPA1 SH3BP2 SHC1 SHH SIM1 SIN3A SIRT1 SIX5 SKIL SLC12A6 SLC30A8 SLC9A6 SMAD1 SMAD2 SMAD3 SMAD4 SMAD7 SMARCA2 SMARCA4 SMARCB1 SMARCD3 SMO SMTNL1 SNAI1 SNAI2 SNCA SOD1 SOX1 SOX17 SOX2 SOX3 SOX4 SOX6 SP1 SP3 SPARC SPDEF SPHK1 SPI1 SPOCK1 SPOP SPP1 SPR SPRY1 SPRY2 SPTLC2 SRA1 SRC SREBF1 SRF SRSF1 SRSF2 SRSF6 ST6GALNAC1 ST8SIA1 STAT3 STAT4 STAT6 STK11 STK40 SUCO SULF2 SUMO2 SUMO3 SV2A SV2B SYVN1 TAAR1 TAC4 TAF4 TBC1D16 TBX5 TBXT TCF21 TCF4 TCF7L2 TCL1A TEAD1 TEAD2 TEAD3 TEAD4 TERF2IP TERT TET1 TFAP2A TFAP2B TFAP2C TFRC TGFB1 TGFB2 TGFB3 TGFBR1 TGFBR2 THBS1 THBS4 THRAP3 THRB THY1 TIAM2 TIMP1 TIMP2 TIMP3 TJP1 TLL1 TMPO TNC TNF TNFAIP6 TNFSF11 TNS4 TP53 TP53BP2 TP63 TP73 TPM3 TRAF3IP2 TRAM2 TRIM72 TRPC1 TRPS1 TSC1 TSC2 TSHZ3 TSPAN10 TSPAN14 TSPAN15 TSPAN17 TSPAN5 TTC7A TUBB3 TWIST1 TWIST2 TXNIP VCAN VDR VEGFA VGLL3 VHL VPS25 VTN WASHC1 WDR5 WIF1 WNT1 WNT11 WNT3 WNT3A WNT4 WNT5A WNT5B WT1 WWOX XDH YAP1 YBX1 YY1 ZEB1 ZEB2 ZFP57 ZFPM1 ZIC2 ZIC3 ZMPSTE24 ZMYND10 ZNF100 ZNF106 ZNF148 ZNF217 ZNF24 ZNF254 ZNF429 ZNF43 ZNF431 ZNF528 ZNF652 ZNF665 ZNF708 ZNF85 ZNF91 ZYX

Column: HEP-76-1090-s004.xls-Upstream_regulators-2000-2019_QIAGEN_All_rights_reserved
Caption: fibrosis, thereby recapitulating the molecular signature of the entire NAFLD spectrum (Figure 3B; Table **S5**)  Table S5  Click here for additional data file
Genes (680): ABCA1 ABCB4 ABCC1 ABCG1 ACACA ACACB ACE ACLY ACOX1 ACSL3 ACTB ACVR1C ACVRL1 ADA ADAMTS13 ADAMTS5 ADIPOQ ADORA2A AGPAT2 AGT AGTR1 AHI1 AHR AK1 AKR1B1 AKT1 ALB ALDH1A1 ALDH1A2 AMD1 ANGPT2 ANGPTL4 ANPEP ANXA1 APCS APOA1 APOB APOE APP AR AREG ARNT ARNT2 ARRB1 ASB7 ASXL1 ASXL2 ATF6 ATG7 ATP2A2 ATP6AP2 ATP7B BACH1 BAG2 BCL6 BDKRB2 BDNF BIRC5 BMAL1 BMP2 BMP6 BNIP3L BRIP1 BSCL2 BSG BTC CACNA1A CALCA CAMP CAPN3 CASP1 CAT CAV1 CBFB CBX5 CCDC3 CCL1 CCL2 CCL3L1 CCL5 CCN2 CCN5 CCND1 CCR1 CCR2 CCR5 CD2AP CD36 CD38 CD40 CD44 CDC42BPB CDH1 CDK1 CDK4 CDKL2 CDKN1A CDKN2A CDKN3 CEBPA CEBPB CEBPD CEBPE CFTR CHADL CHUK CIDEC CLCA2 CLEC11A CLOCK CMKLR1 CNR1 CNTF CNTN1 COL14A1 COL1A2 COLQ COMP COX6A2 CR1L CREB1 CREBBP CRTAP CSF1 CSF1R CSF2 CSF3 CTCFL CTNNB1 CTSG CUL7 CUX1 CX3CR1 CYB5R4 CYBA CYP19A1 CYP1A2 CYP1B1 CYP2E1 CYP4F2 DAB2IP DAPK3 DAXX DBI DCN DCSTAMP DGAT1 DGAT2 DICER1 DKK1 DLAT DMD DNAJB6 DNMT3A DPP4 DSC2 DUSP14 DYNLRB1 DYSF E2F1 EBF1 ECSIT EDN1 EEF1A2 EEFSEC EFEMP1 EGF EGR1 EHF EHHADH EIF3I EIF4E ELANE ELAVL1 ELK3 ELK4 ELOVL2 ELOVL5 ENG EP300 EP400 EPAS1 EPO ERBB2 ERBB4 ERFE ERG ERN1 ESR1 ESRRA ETS1 ETV5 F2 FA2H FABP1 FABP2 FAIM2 FAS FASLG FASN FBLN5 FBXL17 FBXL7 FBXW7 FCGR1A FEV FFAR1 FGF10 FGF19 FGF2 FGF21 FGF7 FH FHIT FLT3 FMO3 FN1 FOS FOSL1 FOXA2 FOXM1 FOXO1 FOXO3 FOXO4 FXN FZD8 G6PC3 G6PD GABPA GABRA2 GADD45B GATA1 GATA3 GCG GCK GDF10 GFAP GFRA1 GHRL GLI1 GLIS2 GNAS GPD1 GPI GPR34 GPX1 GSDMB GYPA GYS2 HAND1 HBB HBEGF HDAC3 HDAC6 HDGF HDLBP HEPH HEXIM1 HGF HIF1A HIF1AN HIPK2 HJURP HLTF HMGA1 HMOX1 HNF1A HNF1B HNF4A HNRNPA1 HNRNPA2B1 HNRNPK HOXA10 HOXA3 HOXA7 HOXA9 HOXD3 HPS1 HRAS HRG HSD11B1 HSD17B13 HSD17B4 HSPA5 HTATIP2 HTT IDH1 IFNG IGF1 IGF1R IGF2 IKBKB IL10 IL10RA IL13 IL13RA2 IL15 IL17RC IL18 IL1A IL1B IL2 IL3 IL33 IL4 IL5 IL6 IL6ST ILK ING2 INS INSIG1 INSIG2 INSR IRAK3 IRF8 IRS1 IRS2 ITGA4 ITGAV ITGB1 ITGB3 ITGB4 ITGB6 JAKMIP1 JUN JUNB KCNK9 KDM3A KDM8 KDR KEAP1 KIT KITLG KLF1 KLF10 KLF15 KLF2 KLF3 KLF4 KLRC2 KRAS KRT8 LAMTOR1 LCN2 LDLR LEP LEPR LIMA1 LIN9 LIPE LMNB1 LONP1 LPIN1 LPL LRP6 LRRC4 LTBP1 MACROH2A1 MAFB MAFG MAP2K1 MAP2K4 MAP3K1 MAP3K5 MAP3K8 MAP4K4 MAPK1 MAPK14 MAPK9 MAT2A MBNL3 MBTPS1 MDM4 MED1 MED13 MED14 MEDAG MEF2D MEN1 MET MFSD2A MIF MITF MKNK1 MLLT11 MLX MLXIPL MLYCD MMP2 MMP9 MPZ MTOR MTPN MTTP MYBL2 MYC MYD88 MZF1 NAB2 NCF1 NCKAP1L NCOA1 NCOA2 NCOA3 NCSTN NELFA NELFCD NELFE NFE2L2 NFIA NFIC NFIL3 NFIX NFKBIA NFYA NGF NHERF1 NHLH2 NKX2-3 NONO NOS2 NOS3 NOTCH1 NOTCH3 NPC1 NPC2 NR0B2 NR1D1 NR1D2 NR1H2 NR1H3 NR1H4 NR1I2 NR1I3 NR3C2 NR4A1 NRAS NRG4 NRIP1 NRTN NSF NT5E NTF4 NUPR1 OBP2B OGA OLR1 OMA1 ONECUT1 OSBPL8 OSCAR OSM OSMR PARP2 PARVA PAX5 PAX7 PBRM1 PBX1 PCYT2 PDE3B PDE6B PDPN PEBP1 PECAM1 PEMT PGF PIAS1 PIK3CA PIK3R1 PKD1 PKM PKNOX1 PLA2G1B PLA2G2A PLA2G4A PLAGL1 PLAGL2 PLAT PLAUR PLCD1 PLIN1 PML PNPLA2 PON1 POR PPARA PPARD PPARG PPARGC1A PPARGC1B PPP3CA PPP5C PRCC PRDM16 PRKAA1 PRKAA2 PRKAG3 PRKCB PRKCI PRL PRLR PROC PRSS3 PSG1 PSMD4 PSME3 PTBP1 PTEN PTGER2 PTGES PTGR2 PTGS1 PTGS2 PTK2B PTPN1 PTPN11 PTPN6 PTPRE PYY QKI RAB1B RAB27A RABL6 RAC2 RAMP3 RARA RARRES2 RBM3 RELA RELN RETN RETNLB RETSAT RGCC RGS2 RIPK2 RLIM ROCK2 RORA RORC RPTOR RXRA RXRB S100A8 SATB1 SCAP SCD SCP2 SCUBE3 SDHA SECISBP2 SELENOS SEPHS1 SERPINA1 SERPINF1 SFRP4 SH3BP2 SIM1 SIRT1 SIRT6 SKIL SLC13A1 SLC16A1 SLC25A10 SLC25A13 SLC2A1 SLC2A4 SLC2A4RG SLC4A1 SLC9A6 SMAD2 SMAD3 SMAD4 SMAD6 SMAD7 SMARCA4 SMARCB1 SMPD1 SNAI1 SNCA SND1 SOD2 SOX4 SP1 SP3 SPARC SPDEF SPI1 SPP1 SREBF1 SREBF2 SRRM1 SRSF1 SRSF2 STAR STAT1 STAT3 STAT5A STAT5B STAT6 STK40 SYN1 SYN2 TBC1D1 TCF3 TCF4 TCF7L2 TCL1A TET2 TFAP4 TFE3 TFEB TFRC TG TGFA TGFB1 TGFB2 TGFB3 TGFBR1 TGFBR2 TGM2 THRA THRB THRSP THY1 TIAM2 TIMP3 TLR2 TLR4 TMBIM6 TMEM139 TNF TNFRSF1A TNFSF10 TNFSF11 TNFSF12 TP53 TP63 TP73 TRAF6 TRAP1 TRIB1 TRIM24 TSC2 TUBB3 TWIST1 TWIST2 TXN2 TXNDC5 TXNIP TYROBP UCHL3 UCP1 UCP2 USF1 USF2 USP2 VCAN VEGFA VHL VPS45 VWF WDFY2 WNT3A WT1 WWC1 WWTR1 XAF1 XBP1 XDH YAP1 YY1 ZC3H12A ZFP36 ZFYVE16 ZNF106 ZNF407 ZNF652

Column: HEP-76-1090-s004.xls-TGFB1_target_molecules-Unnamed_1
Caption: fibrosis, thereby recapitulating the molecular signature of the entire NAFLD spectrum (Figure 3B; Table **S5**)  Table S5  Click here for additional data file
Genes (71): ACLY ACP3 ADAM10 ADAM12 ADK ALDH2 ALDH3A2 ALOX5AP ANXA2 ARHGAP19 AXL BGN BIRC5 BSG C1QB CASP8 CCNB2 CCR5 CD300A CD36 CD44 CD68 CENPA CENPE CENPF CSF1R CTSB CYBA CYBB ELF4 EXT1 FASN HEXA HMOX1 ICAM2 IFI30 IL1RN INPP5D ITGB2 LDHA LGALS3 LOXL2 MAF ME2 MLXIPL MSN NCF1 NCF2 NEK2 OSTF1 PCOLCE2 PDHB PI4K2B PLA2G4A RAB31 RHOC SCD SERPINA1 SERPINE1 SLC39A1 SLC4A1 SMOC2 SOD3 SPARC TGFB1 TGFBI THBS2 TLR4 UNC119 USO1 VIM

Column: HEP-76-1090-s011.xls-Upstream_regulators-2000-2020_QIAGEN_All_rights_reserved
Caption: of the top upstream regulators underlying differential gene expression (p value = 1.43E‐09; Table **S10**)  Table S10  Click here for additional data file
Genes (852): A2M ABCB4 ABCC1 ABCC5 ABCG1 ACOT8 ACSL4 ACVR1 ACVR1B ADA ADAM10 ADCYAP1 ADIPOR1 ADM ADORA2B ADORA3 ADRA1A ADRA1D AFF4 AGER AGT AGTR1 AHR AIF1 AKT1 AKT2 ALB ALDH2 ALDH3A2 ALPL AMPH ANGPT2 ANKH ANKRD17 ANKRD42 ANLN ANTXR1 ANXA2 APC APLNR APOA1 APOE APP ARID5A ARNT2 ARRB1 ARRB2 ASCL1 ASPN ATF1 ATF3 ATG7 ATN1 AVP B4GALT1 BAG1 BCL10 BCL2 BDKRB2 BDNF BIRC3 BMP2 BMP4 BMP6 BMP7 BMPR1B BMPR2 BMX BPI BPIFA1 BRD2 BRMS1 BTG2 BTNL2 BUD23 C3 C5 C5AR1 C7 C9 CA9 CACNB4 CACNG8 CALCA CALR CAMK2N2 CAMP CARM1 CASP1 CASR CAT CAV1 CBFB CCL15 CCL18 CCL2 CCN1 CCN2 CCN6 CCR4 CD14 CD200 CD24 CD38 CD44 CD5 CDK2AP1 CDK9 CDKN2A CEBPA CEBPB CHADL CHUK CIRBP CLEC10A CLOCK CNGA2 CNR1 CNTF COL18A1 COL4A3 COP1 CRABP1 CREB1 CREBBP CREM CTBP2 CTNNB1 CTR9 CTSC CTSG CTSK CUX1 CX3CL1 CX3CR1 CXCL1 CXCL2 CXCL3 CXCL5 CYB5R4 CYBA CYBB CYLD CYP1B1 CYP2E1 CYP4F2 DACH1 DAZ2 DCN DDT DES DHH DIAPH3 DIXDC1 DKK1 DKK2 DLL4 DLX3 DMD DMP1 DNAJB6 DPP3 DRD2 DSP DTNBP1 DUSP1 DUSP5 DVL2 E2F1 EBF1 ECSIT EDA EDN1 EDN2 EDNRA EEF1A2 EGF EGFR EGLN1 EGR1 EGR3 EHMT2 EIF2AK2 EIF2AK3 EIF2AK4 EIF2S1 ELF3 ELK1 ELK4 ELN ELOA ENG ENPP1 EP300 EPAS1 EPHB4 EPHX2 EPO EPOR ERBB2 ERBB3 ERBB4 EREG ERG ERMN ERP29 ERVW-1 ESR1 ESR2 ETS1 EVA1C EVC EZH2 F2 F2R F2RL1 F3 FABP4 FADD FANCD2 FAS FASN FAT1 FBXO32 FBXO42 FBXW7 FGF1 FGF2 FGF8 FGFR1 FGFR2 FGFR3 FHL2 FKBP8 FN1 FNDC5 FOS FOXA2 FOXD1 FOXG1 FOXJ1 FOXL2 FOXM1 FOXO3 FSHR FUBP3 FYN GABBR1 GADD45A GAS1 GATA1 GATA3 GATA4 GBA1 GDF2 GFPT1 GH1 GJA1 GJB2 GLI1 GLI2 GLI3 GLIS2 GLRX GMNN GNA12 GNA15 GNAI2 GNAI3 GNB1 GNB2 GNL3 GNRH1 GPC1 GPR132 GPX1 GRAMD4 GREM1 GRP GSK3B GSTZ1 H1-6 H2BW2 H4C2 HAND1 HBB HCK HDAC1 HDAC3 HDAC4 HDAC6 HDGF HES1 HESX1 HEXIM1 HEY1 HEY2 HGF HGS HIC1 HIF1A HIF1AN HIPK2 HIRA HMGA1 HMOX1 HNRNPA1 HNRNPA2B1 HNRNPAB HOXA10 HOXA5 HOXA9 HOXC8 HRAS HSD11B1 HSD17B4 HSF1 HSP90AA1 HSPB2 HSPD1 HSPG2 HTR7 HTT ICAM1 ID2 ID3 IDH1 IFITM3 IFNA2 IFNAR1 IFNG IFNLR1 IFT88 IGF1 IGF2 IGF2BP1 IGL IHH IKBKG IL10 IL10RA IL10RB IL11 IL12B IL13 IL17A IL17F IL17RB IL18 IL18RAP IL1A IL1B IL1R1 IL1R2 IL2 IL23A IL26 IL27 IL3 IL32 IL33 IL36A IL37 IL4 IL6 IL6R IL7 ING1 INHA INHBA INS INSIG1 INSR IPMK IRAK4 IRF4 IRF8 IRS1 ITGA1 ITGA2 ITGAM ITGB1 ITGB1BP1 ITGB2 JAG2 JAK2 JAK3 JMJD1C JUN JUNB KAT2A KAT5 KDM5B KDM6B KEAP1 KIF26B KIT KLF2 KLF4 KLF6 KLHL3 KNG1 KRAS KREMEN1 KREMEN2 LECT2 LEF1 LEP LEPR LGALS1 LGALS4 LGR4 LHX2 LIF LILRB3 LIPE LMNA LMNB1 LPAR2 LPIN2 LPL LRAT LRP1 LRP5 LRRC4C LTBR LUM LYN MAFA MAFF MAFG MAFK MAP1B MAP2K1 MAP2K4 MAP2K5 MAP3K1 MAP3K10 MAP3K12 MAP3K2 MAP3K5 MAP3K8 MAPK1 MAPK10 MAPK14 MAPK3 MAPK7 MAPK8 MAPK8IP1 MARCO MARK1 MARK4 MBD3 MC1R MDK MEF2C MEOX1 MEOX2 MET MGAT5 MIF MKNK1 MMP12 MMP13 MMP14 MOG MPP3 MST1 MSTN MSX2 MTA2 MTA3 MTOR MTPN MUC1 MUC2 MVP MYADM MYD88 MYOCD MYOD1 NACC2 NANOG NBEAL2 NCOA4 NCR2 NDRG1 NEDD9 NEK6 NELFB NEUROG1 NEUROG3 NF1 NFASC NFATC1 NFATC2 NFATC3 NFE2 NFE2L2 NFE2L3 NFKB1 NFKBIA NFKBID NFKBIE NGF NKX2-1 NKX2-3 NKX3-2 NKX6-1 NLRP2 NOC3L NOD2 NOS3 NOTCH1 NOTCH2 NOX1 NPLOC4 NR1D1 NR1H4 NR1I3 NR3C1 NR4A1 NR5A2 NREP NRG1 NRG2 NRIP1 NRTN NT5E NUCB2 OGA OLR1 ONECUT1 OPN3 ORAI1 OSM OXT PADI2 PARD3 PARP1 PAX3 PAX7 PBRM1 PCDH11Y PCYT1A PDCD4 PDGFB PDPK1 PDX1 PF4 PGF PGR PIK3R1 PIM1 PIN1 PITX2 PKD1 PKP2 PLA2G2A PLA2G4A PLAA PLAG1 PLAU PLCD1 PLCE1 PLCG2 PLG PLIN5 PML PMM2 POLR2A POU2F1 POU4F2 POU5F1 PPARD PPARG PPARGC1A PPIF PPM1B PPP1R14B PPP1R3A PPP2CA PRC1 PRDM1 PRKAA1 PRKCA PRKCD PRKCE PRKCI PRKN PRL PRMT1 PRMT2 PRNP PROC PROK1 PRR13 PTAFR PTCH1 PTCHD4 PTEN PTGDR PTGER1 PTGER3 PTGER4 PTGES PTGS1 PTGS2 PTH PTHLH PTK2 PTK2B PTPRJ PTPRR RAB22A RAB23 RABGEF1 RAC1 RACK1 RAE1 RAF1 RAPGEF1 RAPGEF3 RARA RARB RARG RASSF1 RBPJ RCE1 RDH16 RDX RECQL4 REL RELA REN RETN RETNLB RFX3 RGS19 RGS9BP RHOA RIGI RIPK1 RIPK2 RLBP1 RNF207 RNF31 RNF40 RNF41 RPS6KA5 RPS6KB1 RPSA RSPO3 RUNX1 RUNX2 RUNX3 RUVBL1 S100A10 S100A12 S100A4 S100A7 S100A8 S100A9 S1PR1 S1PR2 SAMSN1 SATB1 SBDS SCARB1 SCD5 SCUBE3 SCX SELE SELL SELP SEMA7A SENP6 SERPINB3 SERPINB7 SERPINE2 SERPINF1 SF1 SFTPA1 SGPP2 SHC1 SHH SIGLEC1 SIGLEC7 SIGLEC9 SIM1 SIX5 SLC17A6 SLC40A1 SLC52A1 SLPI SMAD1 SMAD2 SMAD3 SMAD4 SMAD5 SMAD6 SMAD7 SMARCA4 SMARCB1 SMO SMPD1 SNAI1 SNCA SOCS1 SOCS3 SOCS5 SOCS6 SOD1 SOD2 SOX1 SOX2 SOX3 SOX4 SOX6 SP1 SP3 SP7 SPARC SPIB SPINT2 SPP1 SPRY1 SPRY2 SQSTM1 SRC SRF SRSF1 SRSF2 SSBP2 STAT1 STAT3 STAT5A STAT5B STIM1 STK11 STOX1 STRA6 STUB1 SUFU SULF2 SYK TAC1 TAF4 TAF4B TAL1 TANK TBC1D23 TBX1 TBXA2R TCF3 TCF7L1 TCF7L2 TERT TFAP2C TFAP4 TFEB TFF1 TGFA TGFB1 TGFB2 TGFB3 TGFBR1 TGFBR2 TGM2 THAP1 THBD THBS4 THEM4 THRB TICAM1 TIRAP TLR3 TLR4 TLR5 TLR6 TNF TNFAIP3 TNFAIP8 TNFRSF11B TNFRSF17 TNFRSF18 TNFRSF1A TNFRSF1B TNFRSF6B TNFSF11 TNFSF14 TP53 TP53INP1 TP63 TP73 TPSD1 TPSG1 TPST1 TRADD TRAF2 TRAF5 TRAF6 TREM1 TRIM28 TRPA1 TRPM2 TRPV1 TRPV4 TSC22D3 TWIST1 TXNDC2 UCN UFD1 UHRF2 UPF2 USP8 VAV2 VAV3 VCAN VCL VDR VEGFA VEGFC VGLL3 VHL VIP VTN WAC WDR5 WFDC1 WNT1 WNT3A WNT4 WNT5A WNT5B WNT7B WT1 WWC1 WWTR1 XBP1 XPO1 YBX1 YBX3 YES1 ZBTB10 ZBTB16 ZBTB20 ZBTB7B ZFP36 ZMPSTE24 ZNF217 ZNF219
